Paper: PMC8368024 (part 6 of 6)
Source: Rummagene, which extracts columns of genes from supplementary tables. Genes are given as human symbols even where the study used another organism, and not in the table's order.

Column: 41598_2021_96095_MOESM2_ESM.xlsx-Up-regulated_cluster-Gene
Caption: (H = 0.60). ANOVA with a Dunnett post-hoc test between the early (2 h 2**1**)  Supplementary Information 2
Genes (205): UQCR11, BMP2K, SMDT1, PCGF5, ACYP1, FECH, ZRANB1, CYBRD1, TTC1, HBD, ADD1, PLAG1, ENTPD5, NUDT4, GMPR, NKAPD1, FUNDC2, VRK1, LZTFL1, JAZF1, CCNDBP1, CCT4, MRPL14, UXT, ITGB3BP, DCAF10, MKRN1, LARP1B, CENPK, ATOSB, BCL2L1, RAB2B, CHPT1, PSMF1, USP12, SCLT1, MBNL3, CCT2, CDC42EP4, MARCHF6, SPTB, COXFA4, THAP11, ABHD4, SIAH2, NAP1L4, BCL2L13, PCTP, CREG1, TRAK2, ADIPOR1, RPL30, ATP5F1C, CYB5R3, FAM133B, PIGC, DCTPP1, RHBDD1, EVI2A, RAP2A, C11orf96, ASCC2, MARCHF2, ABCC4, STMP1, TMEM14C, KLF10, TXNL4A, CCNG1, COX6B1, MFN2, WDR59, C11orf71, SPECC1, EIF1B, KIF20B, LRRCC1, POLR1D, CCNI, SLC25A53, TRMT5, RPL35A, UBA52, FEM1B, RPL37, CDIPT, REXO2, CAPRIN2, PPM1A, NEK1, RPS13, SLC2A1, KANK2, TLCD4, TRIM10, MAN1A2, MXD4, RPL21, BTF3, C9orf40, IFT52, ORC4, CDKL1, PLD6, LTAP1, KICS2, YOD1, HBG2, CCDC15, FAM204A, UBB, EPB42, RNF139, COA8, TBL1XR1, CCDC18, MGST3, KLHL18, TENT5C, TRIM58, IFIT1B, NFIA, FKBP1B, SNCA, CNTLN, PRDX6, TIMM23, FLACC1, RIOK2, SMC4, AHSP, RANBP10, SLC14A1, PPDPF, CCDC91, TANGO2, KEL, TOGARAM1, TBPL1, RILP, FBXO9, TFDP1, RNF11, CISD2, ZDHHC2, KAT2B, HDGF, RLIG1, GMPS, SYF2, SH3GLB2, BIRC2, VAPB, PBX1, HTRA2, MXI1, COPS3, SLF1, PI4K2B, RAB6B, MICAL2, NCOA4, EIF5, AIDA, BBS7, TMEM14B, RNF14, OST4, COX20, PPP1CB, SELENBP1, XK, PCBP2, GKAP1, DENND4A, ALAS2, MCUR1, COPS5, TMEM70, ZFAND5, TPT1, OPA1, CCDC7, WNK1, ISCU, ANAPC13, MTCH1, YIPF6, TBCEL, KCMF1, GSPT1, NAPG, RBX1, RPL32, SNX3, TPGS2, AKAP7, HEXIM1, CMBL, GPR146, PCMTD2, YBX1, BNIP3L, TNS1, DPH3

Column: 41598_2021_96095_MOESM2_ESM.xlsx-Down-regulated_cluster-Unnamed_0; 41598_2021_96095_MOESM2_ESM.xlsx-Down-regulated_cluster-Gene
Caption: (H = 0.60). ANOVA with a Dunnett post-hoc test between the early (2 h 2**1**)  Supplementary Information 2
Genes (102): HIBCH, SLC71A2, SOAT1, RBM47, MEGF9, P2RY13, CANT1, CAMK1, TLR8, CASP8, RGS19, GIMAP5, CCR5, GPR183, CNDP2, PEAK3, IRF2BPL, PISD, TAOK3, ZBTB2, MS4A7, ABCB8, TNFAIP2, FPR2, SLC31A2, SAMHD1, CALHM2, RCC2, TLR5, RESF1, GIMAP6, GTF3C2, NUDT5, GBF1, SYK, ENPP5, SLAMF6, SH2D3C, RARA, KAZN, TINF2, SLFN11, RIPK1, MYD88, ATF6, NLRP12, MARCHF1, ZCCHC3, TRIM35, DOK3, TAF2, CNEP1R1, KIAA0040, HK3, CCR1, AAR2, SYT11, CPVL, ZNF148, MCTP1, TGFBR2, TRADD, DSE, SIGLEC9, HPS6, CSRNP2, EDEM2, CREB5, CX3CR1, DUSP6, MAP2K1, ZNF641, CSF2RB, TOR1AIP1, MARCHF7, IRF5, FADD, AP3M1, SLC25A24, MGAT2, TLR1, PPP1R3D, TSHZ3, STEAP4, TNFRSF8, FRAT1, ZC3H7B, BCL10, C3AR1, CEBPD, TFIP11, DUSP7, GPR27, KLF4, SLC35B2, PLEKHF1, POU2AF1, EFL1, NFKB1, FBXO38, SEMA4B, CHST14
